Paper: PMC8131753
Gene lists read by software from the paper's tables and supplementary files (Rummagene). Names were converted to human gene symbols, whatever the organism studied; row order is not kept.

Column: 41420_2021_501_MOESM2_ESM.doc-0-Antigens
Caption: Subsequently, all slides were incubated with primary and secondary antibodies (listed in Supplementary Tables **S2**)  Supplementary table S2
Genes (9): CDK2 GLI3 GAPDH CDK4 BCL2 GLI1 BAX GLI2 SMO

Column: 41420_2021_501_MOESM4_ESM.doc-0-Target_genes
Caption: (GAPDH) mRNA and compared by 2−ΔΔCT method. Primer sequences are listed in Supplementary Table **S4**  Supplementary table S4
Genes (5): GAPDH GLI2 GLI1 GLI3 SMO
